Paper: PMC5774772
Source: Rummagene, which extracts columns of genes from supplementary tables. Genes are given as human symbols even where the study used another organism, and not in the table's order.

Column: pone.0191485.s001.docx-0-Gene
Caption: shown as fold changes compared to the HFC group. Primer sequences are listed in **S1 Table**  Primer sequences used for qPCR.(DOCX)  Click here for additional data file
Genes (12): FABP1 PPIA LIPE ACOX1 CCL2 NPC1L1 IL6 CD36 TJP1 ABCG5 KLK15 ABCG8
